Source: Rummagene, which extracts columns of genes from supplementary tables. Genes are given as human symbols even where the study used another organism, and not in the table's order.

Genes (12): ACIN1, COL14A1, EMC1, FARP1, EPHA4, GRIN2B, PGM1, BSND, GALNT14, MED13L, FUT9, PIEZO2
Column: v1.xml-Table_4-Gene

Paper: PMC3635688
